Paper: PMC4811559
Source: Rummagene, which extracts columns of genes from supplementary tables. Genes are given as human symbols even where the study used another organism, and not in the table's order.

Column: pone.0152673.s002.xlsx-p1-1-Gene_knownGene
Caption: nonsynonymous somatic point mutations and indels that lead to protein alterations are summarized in **S2 Table**  Genetic alterations per patient.(XLSX)  Click here for additional data file
Genes (26): APC, AXL, BCR, BRCA2, CYLD, CYP2C8, CYP2D6, EPHA5, ERBB4, FANCM, KMT2C, KMT2D, MAML1, NCOA3, NCOR1, NFKBIA, NOTCH2, NOTCH4, NRAS, PARP4, PIK3C2G, PIK3CG, SKP2, TET2, TP53, ZNF217

Column: pone.0152673.s002.xlsx-p1-2-Gene_knownGene
Caption: nonsynonymous somatic point mutations and indels that lead to protein alterations are summarized in **S2 Table**  Genetic alterations per patient.(XLSX)  Click here for additional data file
Genes (24): ADGRA2, APC, AR, AXL, BCR, CYP2C8, CYP2D6, EPHA5, FANCM, GNAQ, KMT2C, MAML1, NCOA3, NCOR1, NOTCH2, NOTCH4, NRAS, PARP4, PIK3C2G, PIK3CG, TET2, TMPRSS2, TP53, ZNF217

Column: pone.0152673.s002.xlsx-p2-1-Gene_knownGene
Caption: nonsynonymous somatic point mutations and indels that lead to protein alterations are summarized in **S2 Table**  Genetic alterations per patient.(XLSX)  Click here for additional data file
Genes (18): ADGRA2, AR, ATRX, BCR, CHEK2, DPYD, JAK2, KDM6A, KMT2C, MED12, MET, MSH6, NCOR1, NOTCH2, PARP4, PIK3C2G, PTCH1, TGFBR2

Column: pone.0152673.s002.xlsx-p2-2-Gene_knownGene
Caption: nonsynonymous somatic point mutations and indels that lead to protein alterations are summarized in **S2 Table**  Genetic alterations per patient.(XLSX)  Click here for additional data file
Genes (20): ADGRA2, APC, AR, ATRX, BCR, CHEK2, DPYD, JAK2, KDM6A, KMT2C, MED12, MET, MSH6, NCOR1, NOTCH2, PIK3C2G, PTCH1, SETD2, STAT4, TP53

Column: pone.0152673.s002.xlsx-p2-3-Gene_knownGene
Caption: nonsynonymous somatic point mutations and indels that lead to protein alterations are summarized in **S2 Table**  Genetic alterations per patient.(XLSX)  Click here for additional data file
Genes (18): ADGRA2, APC, AR, ATRX, BCR, CHEK2, DPYD, JAK2, KDM6A, KMT2C, MED12, MET, MSH6, NCOR1, NOTCH2, PIK3C2G, PTCH1, TP53

Column: pone.0152673.s002.xlsx-p3-1-Gene_knownGene
Caption: nonsynonymous somatic point mutations and indels that lead to protein alterations are summarized in **S2 Table**  Genetic alterations per patient.(XLSX)  Click here for additional data file
Genes (29): ALK, APC, AR, ATM, BCR, CARD11, CDKN2A, CIC, FANCD2, FANCM, GNAQ, INHBA, KDR, KMT2C, KRAS, LRP1B, NCOA3, NCOR1, NOTCH2, PARP1, PARP4, PIK3CA, PTCH1, SETBP1, SKP2, SMARCB1, TGFBR2, TP53, TSC1

Column: pone.0152673.s002.xlsx-p3-2-Gene_knownGene
Caption: nonsynonymous somatic point mutations and indels that lead to protein alterations are summarized in **S2 Table**  Genetic alterations per patient.(XLSX)  Click here for additional data file
Genes (28): ALK, APC, AR, ATM, BCR, CARD11, CIC, FANCD2, FANCM, GNAQ, KDR, KMT2C, KRAS, LRP1B, NCOA3, NCOR1, NOTCH2, PARP1, PARP4, PIK3CA, PTCH1, SETBP1, SKP2, SMAD4, SMARCB1, TGFBR2, TP53, TSC1

Column: pone.0152673.s002.xlsx-p3-3-Gene_knownGene
Caption: nonsynonymous somatic point mutations and indels that lead to protein alterations are summarized in **S2 Table**  Genetic alterations per patient.(XLSX)  Click here for additional data file
Genes (28): ALK, APC, AR, ATM, BCR, CARD11, CIC, FANCD2, FANCM, GNAQ, INHBA, KDR, KMT2C, KRAS, LRP1B, NCOA3, NCOR1, NOTCH2, PARP1, PARP4, PIK3CA, PTCH1, SETBP1, SKP2, SMAD4, SMARCB1, TP53, TSC1

Column: pone.0152673.s002.xlsx-L1-Gene_knownGene
Caption: nonsynonymous somatic point mutations and indels that lead to protein alterations are summarized in **S2 Table**  Genetic alterations per patient.(XLSX)  Click here for additional data file
Genes (28): ALK, APC, AR, BCR, CARD11, CIC, FANCD2, FANCM, GNAQ, KDR, KMT2C, KRAS, LRP1B, NCOA3, NCOR1, NOTCH2, PARP1, PARP4, PIK3CA, PTCH1, SETBP1, SETD2, SKP2, SMAD4, SMARCB1, TGFBR2, TP53, TSC1

Column: pone.0152673.s002.xlsx-L2-Gene_knownGene
Caption: nonsynonymous somatic point mutations and indels that lead to protein alterations are summarized in **S2 Table**  Genetic alterations per patient.(XLSX)  Click here for additional data file
Genes (29): ALK, APC, AR, ATM, BCR, CARD11, CIC, FANCD2, FANCM, GNAQ, KDR, KMT2C, KRAS, LRP1B, NCOA3, NCOR1, NOTCH2, PARP1, PARP4, PIK3CA, PPP2R1A, PTCH1, SETBP1, SETD2, SKP2, SMAD4, SMARCB1, TP53, TSC1
